Gene lists read by software from the paper's tables and supplementary files (Rummagene). Names were converted to human gene symbols, whatever the organism studied; row order is not kept.

Genes (93): KANK2, MAP2K3, USP20, PIM1, PBX1, MT-CO1, NAPA, R3HDM4, AHSP, MYL4, NCOA4, EHD1, FOXO3, RNF11, SNCA, HBM, BSG, BLVRB, POLR2A, PHOSPHO1, TCP11L2, UBE2H, RNF10, RPS18, TPT1, GABARAPL2, RUNDC3A, UBB, LGALS3, ADIPOR1, AP2B1, HBA2, MT-ND5, GABARAP, PRMT2, RALBP1, MPP1, SELENBP1, RPS7, UBE2O, POLR1D, HBB, RANBP10, H2AJ, FKBP8, RPS25, OPTN, HBG1, YBX3, EMC3, EIF1B, SLC4A1, CDC34, SELENOK, UBA52, NUDT1, CTSB, GPX4, MED19, SDCBP, TAL1, OAZ1, STOM, IFIT1B, CCNDBP1, EIF1AY, BNIP3L, ANXA7, MT-CO2, ATP5F1E, MXI1, RPSA, PSME1, PCBP2, HBG2, OSBP2, ZFPM1, SLC25A37, MAP1LC3B, EDF1, PRDX2, SERF2, EPB41, SLC25A39, BPGM, RGS10, MAPKAP1, MT-ND3, ALAS2, HBA1, LARP1, NFE2, GLUL
Column: RMB2-24-e12671-s001.xlsx-TableS3-Unnamed_300

Genes (95): RPL7, WNK1, WASF2, RAB2B, UBL5, CINP, AHSP, YBX3, PHOSPHO1, TERF2IP, MAP1LC3B, MAFG, SNCA, BSG, RPL21, RUNDC3A, PSMF1, SQOR, ALAS2, BLVRB, SH3BGRL3, DNAJC6, OST4, ANK1, UCP2, RNPEPL1, DRAM2, UBE2B, SLC25A39, TRIM58, PNRC1, NADSYN1, SLC14A1, RAD23A, MAP2K3, ROGDI, SERBP1, NPRL3, RPL23A, UBE2V1, GADD45A, YPEL2, HBG2, UBB, TPM3, HECTD4, HBA1, DHX29, NRDC, VPS28, RIOK3, MYL6, E2F4, BNIP3L, GYPB, EIF5, SLC25A37, POLR1D, FKBP8, ST13, H2AC25, ZMAT2, FOXO3, OAZ1, GSPT1, WIPI2, GABARAPL2, STRADB, SERF2, ELOB, RNF10, STMP1, TENT5C, CCNDBP1, FTL, ATP5F1E, HBA2, MIMS2, BTF3, AGPAT3, HBG1, NCOA4, RBX1, ZRANB1, RPS15, FGFR1OP2, GYPC, SMOX, MPP1, RBM38, SLC4A1, HBB, TCP11L2, MARCHF8, ARF1
Column: RMB2-24-e12671-s001.xlsx-TableS3-Unnamed_302

Genes (92): GYPA, MT-CO3, ARF4, ALAS2, YBX3, HBB, HBA2, RBM38, MRPL22, SON, MAP2K3, UBB, DPCD, OAZ1, NCOA4, TRIM58, GYPB, DCAF12, ASAH1, PRDX2, UBE2H, ATXN10, EIF1AY, ELOB, RPS12, SLC4A1, HBG2, FECH, UQCR11, GUK1, BPGM, RIOK3, SDCBP, HERC1, RNF10, GYPC, BLVRB, RPS25, HBM, ATP6V1D, EIF2AK1, FKBP8, ATP5F1B, HAGH, MYL6, USP9X, MPP1, BNIP3L, LPIN2, GPX1, ISCU, EIF4G2, STRADB, UCP2, ACTR10, EPB41, BSG, RPL21, STK38L, TCP11L2, HBG1, FTL, SEC62, GSPT1, CA1, HDLBP, AHSP, TRIP12, MT-CO1, PPME1, MT-CO2, ATP5MF, CDC34, HBA1, UBA52, SLC25A37, SNCA, TPT1, GLRX5, EIF5, PABPC1, OARD1, GABARAP, TMCC2, SELENBP1, RPL41, OAT, HEMGN, TALDO1, FBXO9, COX17, SLC25A39
Column: RMB2-24-e12671-s001.xlsx-TableS3-Unnamed_304

Genes (94): WASF2, PCGF5, MT-ATP8, RPLP2, EIF3K, ALAS2, BPGM, UQCRH, C11orf58, RAD23A, MYL6, THOC7, UBQLN1, UBAC1, TENT5C, EIF1AY, NME4, SNCA, SEC62, TAX1BP1, HAGH, BSG, TESC, TRIM58, OAZ1, GUK1, MT-CO1, DCAF12, HBM, NDUFA1, SERF2, ACP1, EIF1B, PSMA6, BNIP3L, CISD2, NARF, COX6B1, MYL4, RNF10, AHSP, COX7A2, CSDE1, STRADB, EMC3, GYPB, HBA2, ADD1, BTF3, CCNDBP1, CA1, UBB, YBX3, NEDD8, GPBP1L1, SELENBP1, TPT1, C9orf78, HBA1, HBB, TANK, HBD, BCL2L1, PRDX2, OCIAD1, RPL7A, GABARAPL2, STMP1, SLC14A1, BLVRB, SESN3, GPX1, SLC4A1, SLC25A37, EIF1, OST4, EPB41, NCOA4, NDUFAF3, HBG1, OAT, RPL35A, SLC25A39, RETREG2, TNPO1, MT-ND4, H1-2, FKBP8, PIP4K2A, PAIP2, HBG2, FTL, MKRN1, ELOB
Column: RMB2-24-e12671-s001.xlsx-TableS3-Unnamed_306

Genes (95): UBE2L6, CORO1C, CNBP, SNCA, ALAS2, STRADB, IFIT1B, EPB41, YBX3, BCL2L1, NPL, GUK1, FIS1, FTL, SLC25A37, LAMTOR5, BPGM, ZNHIT1, NAA38, RPL21, DCAF11, GYPC, HBD, GCAT, HBG2, AHSP, NARF, ASAH1, RPLP2, RPS12, PABPC1, MT-ND4L, HBB, SLC4A1, WNK1, UBB, FECH, LGALS3, SP100, SELENBP1, UBA52, RPL41, MT-CO3, IFI27, RGS10, HBA2, HPS1, R3HDM4, SERF2, CCNDBP1, COX7B, MYL12B, NACA, SUCLG1, NAPA, NDUFA1, MPP1, GYPA, BLVRB, GABARAPL2, MAP2K3, ATRX, ZNF451, MIMS2, HBG1, PPP1CB, MXI1, MT-CO1, ATF7IP2, RPL14, EIF1AY, NDUFB4, CA1, DESI1, PRDX2, SOD1, USP32, SHLD1, GPX1, COX6B1, ADIPOR1, TESC, SLC25A39, TAX1BP1, HBA1, ZER1, YIPF6, WDR45, EMID1, SP110, OAZ1, FAU, HBM, MYL6, BNIP3L
Column: RMB2-24-e12671-s001.xlsx-TableS3-Unnamed_308

Genes (95): MRPS16, UBE2S, TXNRD1, PET100, ERH, RPL19, MRPL37, RPS24, RPL8, HBG2, SNRPD2, ACIN1, SMC4, UBL5, MT-CO1, RBM23, HGS, CWF19L2, POLD2, RPL28, RPL38, HBG1, ACTB, PKMYT1, MRPL23, SRRM2, SLC4A1, RPS8, RPL41, UBA52, MICALL2, NCBP2, NDUFB7, SMDT1, HSP90AA1, HBM, HBD, RPS20, BLVRB, FAU, H3-3A, HBA1, NOTCH2NLB, SUPT4H1, TFDP1, HBA2, UBAC1, CALM3, TYMS, YIF1A, ADD1, GYPB, RAD23A, TPT1, ATP5MF, NDUFS8, CENPP, KCTD5, RPS15, AHSP, POLDIP2, PSMD2, RPS13, AATF, RPL18A, PPP6R3, RPLP2, RPL30, RPS15A, PTMS, FTH1, RWDD3, HMGN5, SLC25A37, RPLP0, RPS14, HMGB1, RPL35A, ATP5F1D, RPL4, ZDHHC12, RPL35, PRDX2, UROD, HBB, RPS10, RPL21, ODC1, ATP5MG, DIAPH1, RPS11, TALDO1, RPS21, RNF126, DEK
Column: RMB2-24-e12671-s001.xlsx-TableS3-Unnamed_310

Genes (82): BCL2L1, GPR85, ACP5, AP2S1, MT-ND3, WDR26, SELENBP1, PRRG3, PSMD1, SNX27, UCP2, ARL4A, MT-CO1, MOB1B, UBB, MT-ND5, DNAJC6, CARM1, SLC6A8, MT-CYB, IGF2R, MT-ATP6, TMEM200B, MT-ND4L, PSME4, ARF1, PABPC1, BPGM, DDX3X, GYPB, CTSB, RPL31, MT-CO3, HBM, STK11, HBB, CRTC2, HBA1, OPTN, RUMY1, OAZ1, GUK1, FBXL3, HBG2, FBXO30, HBA2, CPOX, SERPINI1, PPP3R1, HNRNPK, LARP1, NUDT4B, OTUD5, SLC4A1, GMPPB, C9orf78, TOP1, MFN2, ZER1, MT-ATP8, HBG1, TCF3, FAXDC2, NUDT4, FKBP8, MT-ND4, SRSF8, SAMD12, MED4, EIF2AK1, UBXN6, PPP1R12C, MAP2K3, RNF11, GRAP2, SKP1, MRNIP, SEC62, CHD2, ASCC2, GLRX5, PIM1
Column: RMB2-24-e12671-s001.xlsx-TableS3-Unnamed_312

Genes (91): GYPB, PIP4K2A, UBE2H, MT-CO3, CALCOCO1, C11orf58, BPGM, SKP1, CYSTM1, PFDN5, BCL2L1, FKBP8, COPS3, MIMS2, HBG2, DNAJA2, UBA52, HBG1, R3HDM4, SLC2A1, SERF2, MYL6, AHSP, FTL, ADIPOR1, BLVRB, HEMGN, NEDD8, OAZ1, AKAP8L, SNCA, SELENBP1, OAZ2, SLC25A37, YBX1, MIEN1, GABARAPL2, GUK1, FOXO3, TMCC2, MT-ATP8, MT-CO1, ACP1, FBXO7, ATP6V0C, ELOB, UBE2B, RBM38, GLRX5, STRADB, STMP1, GYPC, HBM, UBB, GPX1, FECH, BSG, TMEM59, AMMECR1, ZDHHC3, RPL21, CD59, C2CD3, SLC4A1, MT-ND3, THEM5, RPS12, SLC25A39, NCOA4, MT-ATP6, PSMD6, HK1, MKLN1, HBB, TRIM58, YBX3, DCAF11, NDUFA7, ALAS2, SEC62, FTH1, HBA1, STOM, GYPA, HBA2, RBX1, COX7B, GHITM, MPP1, NARF, BNIP3L
Column: RMB2-24-e12671-s001.xlsx-TableS3-Unnamed_314

Genes (92): TRIM58, TFRC, NCOA4, LAMP2, RBX1, PRDX1, SUPT4H1, SLC4A1, EIF1B, TSPO2, FPGT, CA1, AHSP, SLC25A39, VTI1B, COX7B, OAZ1, RPL7L1, MYL6, MTMR3, WNK1, UBE2G2, RPS12, HBA2, RPL30, COX7A2, EIF5, FKBP8, UBB, LYL1, RPIA, UBE2D3, GYPC, HBM, PA2G4, UBE2H, SKP1, ATP6V0E1, UBE2O, FBXO9, ALAS2, OPA1, HLA-A, HMGCL, NEDD8, CDC42, PRDX6, BLVRB, RNF10, HBG1, HBD, R3HDM4, SELENBP1, HBG2, RPS16, MXI1, GYPA, DAZAP2, GABARAP, MAP1LC3B, EIF2AK1, RPL18, FTL, GLRX5, MT-ATP8, UBL5, STRADB, HBA1, EIF1AY, MT-ND3, ZMAT2, MAP2K3, BECN1, BPGM, FGFR1OP2, MARCHF8, UBA52, DCAF12, HBB, TMCC2, MPP1, COPS3, HBQ1, SH3BGRL3, MT-CO3, HSD17B4, PABPC1, MT-CO1, BCL2L1, SNCA, SLC25A37, SERF2
Column: RMB2-24-e12671-s001.xlsx-TableS3-Unnamed_316

Genes (91): FECH, EIF4E2, MT-CO3, MT-ND1, SOD1, RNF14, CNPPD1, NUDT4, SLC4A1, MT-CO1, RPL36AL, FOXO3, SLC25A37, TSPO2, EIF1AY, GYPA, SOX6, HBA2, PABPC1, MPP1, SEC62, PNP, WDR26, H3-3A, DMTN, HEMGN, VTI1B, RBM38, RIOK3, RNF10, EIF2AK1, HBA1, ATP5ME, GPX1, RPL21, REXO2, EPB41, NDUFA13, YPEL3, FUNDC2, NCOA4, MT-ATP6, CPEB4, SERF2, BNIP3L, TFDP2, RPL30, RPS2, RPL7, UBA52, HBM, PCMT1, OAZ1, GYPB, EIF5, MKRN1, B4GALT3, TMCC2, SERBP1, SNX13, WIPI1, BPGM, FTL, DYRK3, TENT5C, GCLC, HBB, PET100, KIAA0232, MARCHF8, RPL24, HBD, SREK1IP1, SLC25A39, MT-ATP8, PRDX2, HBG1, RPL41, TRAK2, MT-CYB, RPS27A, RPS12, YBX3, RPL6, PSME4, ALAS2, UBB, UBE2B, YOD1, HBG2, AHSP
Column: RMB2-24-e12671-s001.xlsx-TableS3-Unnamed_318

Genes (86): ACTB, MT-ND2, GLRX5, CHRNE, MT-ATP6, GPR85, PGM2L1, MT-CO1, UBE2H, JUND, PCGF5, MT-ND4, TSPO2, IGF2R, EPB41, NDEL1, APLP2, TMEM63B, LARP1, HBG1, YOD1, CCNI, MXD1, PIM1, UBE2O, SDCBP, YPEL3, SEC62, DPM2, AAMP, RNF5, BPGM, MT-CO3, PI3, FKBP8, XPO7, HBA2, SLC25A37, MT-ND4L, PSMD1, HBB, UCP2, FAH, SH3GL1, DMTN, MT-ND5, HBG2, FXYD5, HBM, TENT5C, BCL2L1, GPS2, OAZ1, TMCC2, MYL6, PRRG3, R3HDM4, MINK1, DDI2, ARHGEF12, MT-ATP8, HEMGN, ISCU, SLC7A5, MARCHF3, AFF1, HBA1, UBA52, STAG2, SERF2, PHOSPHO1, GYPC, RNF11, HBQ1, MT-ND6, TMEM200B, ZNF561, SLC4A1, SAMD12, PABPC1, MT-ND1, ATP7B, ELOB, SENP3, SNX27, ALAS2
Column: RMB2-24-e12671-s001.xlsx-TableS3-Unnamed_320

Genes (87): GREM1, TENT5C, SNX27, RAD23A, MKRN1, GPX1, RUNDC3A, FAM32A, FKBP8, PHOSPHO1, MT-ATP6, ARID4A, GUK1, GPR85, HBG2, CCNDBP1, GLRX5, NRBP1, UBAC1, BCL2L1, TNFRSF14, MT-ATP8, BPGM, SEC62, MT-ND4, EIF5, CISD2, HBG1, GADD45GIP1, MT-ND1, ALAS2, GNAS, HBA2, MT-ND4L, H3-3A, PABPC1, PICALM, TMEM200B, MXI1, RPL34, ZNHIT1, SLC4A1, PNPLA2, SNX22, PSMD6, MT-CO1, ACOT13, PRRG3, DDX3X, RBM38, HBB, OPTN, COL6A3, ZER1, AHSP, ATP5F1E, HBM, MEF2A, OR10Z1, CFDP1, IGF2R, SP100, LYL1, MT-CO2, PIM1, CDH10, TNS1, MT-ND5, CDK7, CA1, UBA52, TMCC2, EPB42, POLR2K, JUND, RPL18, MT-ND2, JTB, HBA1, RSF1, ANK1, MAP2K3, SLC25A37, BAG1, DCAF12, VPS35, DMTN
Column: RMB2-24-e12671-s001.xlsx-TableS3-Unnamed_322

Genes (86): OST4, BCL2L1, MT-ND4, PTPRF, DDX3X, SKP1, SLC1A5, PRRG3, GADD45GIP1, BPGM, ATOSB, HBD, MT-ATP8, SLC4A1, RAD23A, MT-CO1, UBB, AKAP13, EIF5, EPB41, MT-ATP6, DCK, GREM1, FBXO7, HBG2, FBXO9, BRD4, FTL, HBM, SRSF8, MT-ND5, BSG, MT-ND6, HBA2, HEMGN, RHOT1, EIF3J, COL6A3, ANAPC5, UBA52, SLC25A37, ORC6, TMCC2, IGF2R, SEC62, TPGS2, PABPC1, HBG1, PAPOLA, HBB, BNIP3L, MT-ND4L, HBA1, RNF10, GPX1, TAX1BP1, TUBB2A, CA1, EIF2AK1, MT-CO3, VCP, USP8, RCOR3, MIMS2, OAZ1, SNX27, PAIP2, CCNI, ATP7B, OAT, MT-ND2, RBX1, GPR85, NCOA4, MT-ND1, SP100, SLC25A39, TMEM200B, HOMER3, MICAL2, ALAS2, STK11, HSPA5, JUND, MT-CO2, ALDH5A1
Column: RMB2-24-e12671-s001.xlsx-TableS3-Unnamed_324

Genes (91): NCOA4, ELOB, ALAS2, TCEA1, PCM1, STK11, DAD1, HEMGN, UQCR11, DDI2, SELENOK, RPL21, HBG2, MT-CO1, HBB, GYPB, ATP5F1E, UBE2O, HBG1, STAG2, BSG, WNK1, TRIM58, BNIP3L, YBX3, NUP50, ADD1, SDCBP, RPL28, PRDX1, CTSB, MIMS2, OAZ1, ITM2B, SH3BGRL3, RIOK3, COPS5, MTHFD2L, IFIT1B, SLC25A39, SLC25A37, EPB42, STOM, FKBP8, PIM1, TALDO1, AP2B1, RPS12, RPL41, BCL2L1, HBA2, EIF1AY, MXI1, GABARAPL2, FBXO7, HBM, UBB, EIF3K, TCP11L2, CLCN3, MYL6, SNCA, ANK1, RPLP2, RPL9, GYPA, GUK1, BLVRB, ADIPOR1, PSMD4, DPCD, SLC4A1, CAT, BPGM, RPS10, RNF11, YBX1, HBA1, C9orf78, SHARPIN, EIF1B, CA1, TMOD1, CDIPT, NDUFA11, LAMTOR5, AHSP, RNF10, MKRN1, FTL, MT-CO3
Column: RMB2-24-e12671-s001.xlsx-TableS3-Unnamed_326

Genes (92): UBE2H, GABARAPL2, GUK1, ARL4A, KLHL18, HAGH, SLC25A39, UQCRB, UBB, MAP1LC3B, MT-CO1, NDUFA2, TRAK2, HBG2, SH3BGRL3, UBL5, ATP5F1E, HIGD1A, EIF1AY, MAF1, OAZ1, PRDX2, UQCR11, MT-ND3, RPS12, UCP2, TCP11L2, ADIPOR1, GYPB, DCUN1D1, RIOK3, FKBP8, RHD, RBX1, RABGAP1L, FBXO7, BLVRB, AP2M1, CA1, YBX3, HBG1, TRIM58, SLC25A37, BSG, FTL, HBD, MRFAP1, CDKN2D, MYL6, HBA2, PFDN5, RPL8, SNCA, CD59, MPP1, DCAF12, GYPC, UBE2V1, KLC3, UBA52, NDUFA11, USP15, ST3GAL1, EMC3, ANXA7, TPT1, DPCD, RNF10, WNK1, NCOA4, ASCC2, DDB1, SLC4A1, BNIP3L, SEC62, HBB, R3HDM4, HBA1, HBM, ELOB, AHSP, BPGM, SERF2, CTSB, BAG1, LYL1, ALAS2, PTP4A2, TALDO1, CNIH3, SELENBP1, MARCHF8
Column: RMB2-24-e12671-s001.xlsx-TableS3-Unnamed_328

Genes (95): ATP6V1D, UBE2B, C1D, HBM, EMC3, CDKN2D, MYL6, ZNF451, TMCC2, NEDD8, RPLP2, RPL4, ALAS2, YIPF2, HBG1, MT-CO3, GLRX5, KIAA0232, ACTR10, CUL5, FBXL3, RPL11, PRDX2, SEC62, OAZ1, PDCD10, ARF1, ZMAT2, HBB, REX1BD, BLVRB, MKRN1, EIF1AY, UBB, STRADB, TAF10, MPP1, PRDX1, TLCD4, MYL12B, PRDX6, MAP2K3, HBG2, RBX1, GABARAP, MYL12A, ACP1, RBM38, SERBP1, DAD1, MOB1B, MT-ND1, HBA1, YPEL3, FBXO9, BSG, RPS29, EIF2AK1, RNF10, AHSP, PABPC1, HBA2, BTF3, SIAH2, ADIPOR1, SOD1, GABARAPL2, OST4, H3-3A, SLC4A1, FKBP8, GLUL, DENND1A, RPS11, MT-CO1, SLC25A37, GYPA, GYPC, SNCA, STK38, DCAF12, GMPR, FTH1, OAT, GYPB, GUK1, SELENOK, CTSB, SELENBP1, FTL, BNIP3L, RPL41, DCUN1D1, SH3BGRL3, PSMF1
Column: RMB2-24-e12671-s001.xlsx-TableS3-Unnamed_330

Genes (94): RPL21, RNF10, RAP1GAP, GSPT1, EIF4A2, ACP5, H3-3A, UQCR11, HBQ1, UQCRB, HBM, UBA52, MIMS2, TXN, TAX1BP1, GYPA, GABARAPL2, NCOA4, GABARAP, APLP2, SOD1, SELENBP1, SNCA, FGFR1OP2, RPL13A, HBA2, NACA, HBB, SESN3, VBP1, EIF1, RPL32, AHSP, EIF1B, SLC25A37, PTP4A2, TRAK2, VCP, HBA1, RPL6, TMEM248, C9orf78, RPS6, CA1, TALDO1, SEC62, FTL, ADIPOR1, TMEM158, GPX4, POLR1D, RPS12, BNIP3L, RIOK3, TERF2IP, HBG2, NFE2, TCP11L2, SAP18, PRDX1, OAZ1, CNOT6, HBG1, IFIT1B, ALAS2, MT-CO1, MT-CO3, SLC25A39, CDKN2D, PSMB7, EIF1AY, ZMAT2, FKBP8, UBB, RABGAP1L, GYPC, PRDX6, BLVRB, LGALS3, ATP5MG, RPS10, PFDN5, HEMGN, DPM2, FTH1, SMOX, CHPT1, MAF1, BTF3, BPGM, RPS15A, CCNI, PAIP2, EPB42
Column: RMB2-24-e12671-s001.xlsx-TableS3-Unnamed_332

Genes (94): EIF4E, YPEL3, GYPB, RPS12, CSDE1, ALAS2, OAZ1, GADD45A, UBE2B, OSBP2, C9orf78, BNIP3L, UBA52, GUK1, MIMS2, UBE2H, HBA1, BLVRB, RBX1, PABPC1, MOB1B, ASDURF, TMCC2, FTL, DNTTIP2, EIF1B, CTSB, TXNL1, HMBS, HBG2, NUDT4, TRIP12, ATP5MG, SEC62, MYL6, LPIN2, EIF5, RLIG1, PIM1, SLC2A1, SLC4A1, ARG1, TMA7, TCF3, RPL17, TANK, H3-3A, GYPA, LBH, BPGM, SKP1, HBM, MT-CO1, EIF1AY, HBB, USP6NL, RSPRY1, EPB42, PSMF1, EIF2AK1, FTH1, HBG1, TALDO1, EEF1D, TSPAN5, GABARAP, GLRX5, RPL21, BTF3, HBA2, NPRL3, SLC25A39, TAF10, TMEM50A, STRADB, UBB, ARL4A, PCGF5, SLC25A37, AHSP, UBL5, USP15, CCNDBP1, SLC40A1, ST3GAL1, PIP5K1B, G6PD, SNCA, FBXO7, FECH, GABARAPL2, ITM2B, ADIPOR1, CD55
Column: RMB2-24-e12671-s001.xlsx-TableS3-Unnamed_334

Genes (92): TCP11L2, SLC25A37, MIMS2, GUK1, KEL, MXI1, ALAS2, KIAA1191, HBG1, UBE2O, EIF1B, HBA1, KPNA1, MICAL2, ARHGEF12, FKBP8, RPS12, HEMGN, VTI1B, MT-CO1, TERF2IP, ISCU, PRDX6, RIOK3, ST3GAL1, MT-CO3, MKRN1, REXO2, TMCC2, RBM33, USP7, SERF2, GYPB, HBD, RNF14, C9orf78, MYL6, CIRBP, UBA52, CCNI, HBA2, PRR5, EIF1, GABARAPL2, RNF5, YBX3, BCL2L1, SLC4A1, CALCOCO2, RPL30, HBM, ADIPOR1, CA1, RPL13A, OAZ1, EIF1AY, CLPTM1L, FBXO7, ATP6V0C, SKP1, BNIP3L, RPL21, HBG2, EEF2, ELOB, RNF10, BPGM, CDC34, HPS1, SNCA, DCK, BLVRB, ARL6IP1, C14orf119, FAU, HBB, ISCA1, PTP4A2, CDKN2D, HIGD1A, PAPOLA, RBM38, UBE2H, VCF1, TENT5C, RPL41, AHSP, MPP1, FTL, TMOD1, NCOA4, UBB
Column: RMB2-24-e12671-s001.xlsx-TableS3-Unnamed_336

Genes (70): SRP9, USP32, GLUL, SLC22A16, BNIP3L, RBM38, SLC4A1, HBA1, MT-CO1, CDC25B, CA1, YBX1, HBA2, SLC25A37, HNF4A, HIGD1A, FTH1, FBXW4, PRRG3, C9orf40, SRSF2, HBG1, RPLP2, AMD1, HBB, UBE2D3, SOX6, UMOD, STAG2, ATP6V1B2, MOSPD1, NDUFA2, MTURN, ABL2, CROCC, GPR85, SP100, GYPA, FLAD1, RPL21, ASCC2, RNF123, PTP4A2, HBM, SNCA, B4GALT5, TFRC, ALAS2, OAZ1, ZEB2, ZNF41, SMC4, S100A7A, TAF10, COL6A3, FKBP8, GYPC, NME4, FTL, KCMF1, CDKN2AIP, RHOA, SELENOK, HBG2, HBD, UBA52, SNX27, NPLOC4, IGF2R, SUMF2
Column: RMB2-24-e12671-s001.xlsx-TableS3-Unnamed_338

Genes (94): SLC25A39, EIF1B, OAT, CA1, RPS12, RPL13, UBR4, MXI1, LGALS3, MKRN1, HBA2, CLK3, BPGM, YBX3, TALDO1, GYPC, OST4, NDUFA1, PRDX6, POLR2I, GYPA, RPL36, SEC62, SERF2, PRPF8, DCK, MIMS2, PPP1CB, NACA, SH3BGRL3, EIF5, C9orf78, WBP2, MARCHF8, RPL35A, CAT, ADIPOR1, CTSB, EPB41, SNCA, SKP1, CALM3, STMP1, RPS15, PRDX5, FECH, RNF10, HBD, BCL2L1, TANK, UBE2D3, MAP2K3, FTH1, HSP90AB1, MT-CO1, SNX3, RPLP2, UBA52, WIPI2, AHSP, RIOK3, ALAS2, GUK1, HBM, R3HDM4, HBG1, RGS10, ZMAT2, CCNI, NCOA4, BNIP3L, HBG2, ATP6V1D, MYL6, OAZ1, FAU, FTL, BTF3, ANP32B, PTP4A2, UBL5, YPEL3, ATP5F1E, TPGS2, TAX1BP1, FBXO7, UQCR11, PSMD2, GPX1, UBB, HBB, RBX1, HBA1, SLC25A37
Column: RMB2-24-e12671-s001.xlsx-TableS3-Unnamed_340

Genes (96): TFDP2, ADIPOR1, HBG1, GSTK1, PRDX2, ALAS2, CSDE1, ATP5ME, MYL6, ACTR10, OAZ1, PABPC1, HBA1, RNF10, SELENOK, MAP1LC3B, EPB42, BNIP3L, HBA2, RNF14, RIOK3, BLVRB, EIF1AY, RPLP2, PAPOLA, TRIM58, MT-ATP6, HMGB2, RPS25, MT-CO1, RPL6, TPT1, MXI1, YBX3, DNAJB6, H3-3A, SLC25A39, CA2, LPIN2, LAMTOR5, RPL21, UBE2H, NPL, FTL, HBG2, SELENBP1, NUDT4, CA1, YPEL5, NDUFA11, FBXO9, RBM38, NCOA4, UCP2, MAP2K3, UBA52, RPS29, EPB41, VCF1, USP15, STRADB, UBB, RNF11, MPP1, FKBP8, CDC27, GABARAP, HBB, ARG1, GYPB, FTH1, TALDO1, MT-ND3, MYL4, GYPC, SNX3, SEC62, SLC4A1, RPS12, SLC25A37, SKP1, HBM, GPX1, GYPA, PRDX1, TMCC2, VTI1B, AHSP, PDCD10, HPS1, RAB2B, OPTN, PCGF5, SNCA, CORO1C, BPGM
Column: RMB2-24-e12671-s001.xlsx-TableS3-Unnamed_342

Genes (91): FBXO7, UBL5, UBB, EIF1AY, RPS10, WNK1, SEC62, ABCB7, BNIP3L, FECH, EIF1B, SERF2, MT2A, UBE2H, FBXO9, ATP6V1D, GYPC, INPP5K, CA1, RPL13, ATP6V0C, PFDN5, RNF10, UBA52, RNF19A, TMEM14B, ZFAND5, BSG, SLC25A37, SERPINI1, UQCR11, SLC14A1, HBA2, FTH1, YIPF6, RPL21, FTL, MKRN1, SLC25A39, SNCA, ALAS2, FKBP8, BPGM, MYL6, GPX4, YBX3, RIOK3, HBG1, BLVRB, MXI1, CLIC2, SH3BGRL, HBG2, BIRC2, RPS24, NDUFA2, BTF3, HBM, MARCHF8, SLC4A1, EIF1, HBB, SKP1, PRKAB2, EPB42, YPEL3, PRDX2, MT-ND6, GABARAP, GUK1, GYPA, C11orf58, STK16, MPP1, NCOA4, EMC4, MICAL2, AHSP, HK1, STRADB, CCNDBP1, TRIM58, GPX1, ADIPOR1, TAX1BP1, CISD2, HBA1, MYO1D, RPS12, OAZ1, DCUN1D1
Column: RMB2-24-e12671-s001.xlsx-TableS3-Unnamed_344

Genes (86): UBA52, UBB, MKRN1, RAB3IL1, MT-ND2, FTH1, ALDH5A1, HBA1, CNOT2, BLVRB, DCUN1D1, TRIM58, NBR1, YBX3, DCAF12, FTL, FECH, EIF1B, SLC25A37, CHD2, CISD2, GPX1, RPL21, SKP1, TMCC2, GREM1, SLC4A1, MAP1LC3B, CA1, MT-CO3, SAMD12, HBG2, ALAS2, CCNDBP1, IGF2R, TOP1, PDLIM5, MAF1, GUK1, MT-ND4L, RNF19A, PRDX2, ECPAS, HBA2, BRD10, FBXO7, MT-ND1, MLLT3, MT-CO1, MAP2K3, MT-ND4, MT-ATP6, DDB1, GPX4, FOXO3, AHSP, SP100, HBG1, PRRG3, SNX27, ANKHD1, MT-CYB, EPB41, HBM, NUFIP2, GYPA, STRADB, SLC7A5, SEC62, RPS12, MT-ND3, LARP1, GPR85, BPGM, MYL6, MT-CO2, KANK2, TMT1A, WDR26, MT-ATP8, BNIP3L, SNCA, TMEM200B, OAZ1, YIPF6, HBB
Column: RMB2-24-e12671-s001.xlsx-TableS3-Unnamed_346

Genes (84): MT-ND1, RPL21, BCL2L1, CHST1, SLC25A37, MBNL3, NBR1, PRRG3, DNMT3A, SSH1, C9orf78, TOP1, HBG1, WBP2, HBB, ISCA1, GPX1, MT-ND4, MT-ND2, SP100, MOB1B, PANK2, MT-CO1, CHD2, IGF2R, CPED1, CNOT2, ANKHD1, MT-CO3, RAD23A, TMEM200B, TMT1A, BPGM, TAF7, HBA2, TMCC2, CCNDBP1, ATP5F1E, RIOK3, MT-CYB, GYPA, SNX27, DEK, MAP2K3, ALAS2, HBA1, SAMD12, EIF5, GYPB, GYPE, WNK1, ALDH5A1, SLC7A5, CEBPZOS, MT-CO2, SENP3, GREM1, STK11, MAF1, SLC25A39, GPR85, PABPC4, MT-ATP8, HBM, MT-ATP6, GABRB2, EPB41, GADD45GIP1, HBG2, SMOX, MT-ND3, SNCA, LMF1, DDB1, COL6A3, SLC4A1, MT-ND4L, AIRIM, PABPC1, MAP1LC3B, CDC34, PDLIM5, SEC62, MSMO1
Column: RMB2-24-e12671-s001.xlsx-TableS3-Unnamed_348

Genes (82): TAF7, GABRB2, SNX27, WNK1, SEC62, SAMD12, SLC25A39, ALAS2, HBB, MSMO1, GYPA, MT-ATP8, SLC4A1, UBE2H, MAP1LC3B, BPGM, LMF1, SLC7A5, RAD23A, SNCA, RPL21, LCORL, PRRG3, MT-CO1, MT-ND3, TPP2, GYPE, PANK2, HBG2, SOX6, TMEM200B, BCL2L1, MT-ATP6, MARCHF8, GREM1, MBNL3, CDC34, CEBPZOS, ATP5F1E, MOB1B, HBM, GADD45GIP1, GPR85, CPED1, TOP1, PABPC4, EIF5, GYPB, COL6A3, STK11, G6PD, MT-ND4L, HBG1, MAP2K3, PABPC1, MT-CO3, MT-ND4, MT-ND1, EPB41, SSH1, SH3PXD2A, CCNDBP1, AIRIM, FTH1, SMOX, HBA1, DNMT3A, MT-CO2, MAF1, ISCA1, WBP2, CHST1, TMCC2, SLC25A37, SENP3, DEK, MT-CYB, HBA2, IGF2R, RIOK3, C9orf78, SP100
Column: RMB2-24-e12671-s001.xlsx-TableS3-Unnamed_350

Genes (89): PHOSPHO1, MIMS2, YY1, MT-CO1, PRDX6, RASGRP3, SELENBP1, MARK3, TMBIM6, SNCA, DCTN2, H2AJ, UBE2H, HBG2, BNIP3L, GYPC, BPGM, OAZ1, CCDC69, ARF1, HBA1, LGALS3, TRIM58, TSPAN5, CNBP, FGFR1OP2, ATP5F1E, AHSP, UQCR11, FTL, FTH1, ALAS2, C6orf62, PBX1, FIS1, HBB, EEF2, BLVRB, COPS3, C1D, BCL2L1, UBB, C9orf78, NCOA4, TCP11L2, FKBP8, CD55, MTPN, YBX3, SDCBP, COX6B1, EIF1AY, MKRN1, VARS2, FBXO9, PPP6R1, BSG, NACA, MBNL1, RPL21, CCDC90B, WNK1, FUNDC2, SEC62, OSBP2, HBA2, SLC25A39, YPEL3, FECH, SOD1, RPL28, HBG1, EIF1, CA1, MPP1, DNM2, RILP, SLC25A37, MXI1, SLC4A1, GLUL, GUK1, POLR1D, PSAP, HBM, SERF2, UBA52, AFTPH, FURIN
Column: RMB2-24-e12671-s001.xlsx-TableS3-Unnamed_352

Genes (95): RPS29, HTRA2, HSPA8, YBX3, DYNLL1, MAP2K3, SNCA, EPB42, HSP90AA1, GYPA, KNL1, COX17, TFRC, UBE2S, DDX5, UBA52, HBA2, NCAPD2, FAM204A, RPS20, HBA1, FTH1, AP2M1, MGST3, PRDX2, FTL, GYPB, EIF2AK1, ATG3, FAU, PRC1, SSX2IP, SLC25A37, AHSP, RMDN3, CA2, RPS12, RPS6, RPS14, USP15, NARF, HBB, UBC, PTTG1, SKP1, VBP1, OAZ1, NSD2, SLC4A1, RPS27, EEF1D, HMGB1, CCNK, MPP1, UBB, HBM, CPSF6, TUBB4B, RPS8, NUSAP1, HBD, HMGB2, TANK, RAN, BLVRB, RBX1, NDUFB3, CCNB1, COX6B1, HBG2, RPS17, RPLP2, CAT, CENPE, ATP5IF1, MARCHF8, COX6C, UCP2, H3-3A, RAP1B, HBG1, CLTC, HMBS, ALAS2, RPL38, PTMS, TALDO1, EIF3L, CA1, RGCC, SLC25A3, GNG5, GYPC, GSPT1, MZT2B
Column: RMB2-24-e12671-s001.xlsx-TableS3-Unnamed_354

Genes (94): BTF3, PTP4A2, WASHC2C, BNIP3L, SNX3, EMC3, PRDX2, OAZ2, UBE2B, HBM, GNAS, GPX1, GYPB, DPM2, OAZ1, CA1, STRADB, SERF2, MKRN1, FECH, BLVRB, MXI1, PDZK1IP1, CLK3, HBB, UBL5, BLOC1S6, MYL6, FAXDC2, MAP4K5, SNCA, FBXO7, FTL, ACP1, SLC25A39, YBX3, SLC25A37, FIS1, HBA2, NDUFA13, RPS15A, TMEM183A, BSG, RBM38, CREG1, GYPC, ALAS2, SUGT1, HBD, PHOSPHO1, UBA52, SLC4A1, LYL1, R3HDM4, BPGM, HBA1, GABARAP, GSPT1, PNP, USP12, PABPC1, COX6B1, ELOB, MICAL2, FKBP8, MAT2B, ZMAT2, UBB, TAL1, RPL21, COPS2, RPS11, RALBP1, C9orf78, EIF1AY, NUDT4, SKP1, EPB41, CDC42, ARF1, METTL9, RPL41, COPZ1, TPGS2, ANAPC11, MLF2, GABARAPL2, ASAP1, WNK1, AHSP, FTH1, MKNK2, APOL3, RPS12
Column: RMB2-24-e12671-s001.xlsx-TableS3-Unnamed_356

Genes (92): PFDN5, RPL3, RPS12, RBM38, NDUFA13, MARCHF8, FKBP8, SERF2, PRDX5, CISD2, RIDA, RPS10, EIF1AY, BLVRB, RIOK3, UQCR11, MED28, FBXO9, SEC62, GSPT1, HBG2, COX7A2, GYPA, SERF1A, MIMS2, UBE2B, ACTB, AHSP, OAZ1, DCUN1D1, ATP5F1E, RNF10, PCGF5, YBX3, PABPC1, GABARAPL2, SAT1, BPGM, PSMF1, GLUL, UBL5, HERC1, OST4, SLC25A37, SLC25A39, FBXO7, IFIT1B, UBB, FECH, MT-ND1, MT-CO1, BNIP3L, FTH1, LGALS3, RPL21, MBNL1, GYPC, GMPR, GYPB, UCP2, CYB5R3, BSG, HBB, UBA52, SERPINI1, TPT1, SLC4A1, PTK2B, HBG1, GUK1, DPM2, NCOA4, ALAS2, RPL27A, RPL36AL, HBQ1, MYL6, RNF14, HBM, EIF2AK1, REXO2, HBA1, SELENBP1, HBA2, TSLIG3A, HBD, RPS8, YIPF3, GPX1, UBE2H, PRDX2, GABARAP
Column: RMB2-24-e12671-s001.xlsx-TableS3-Unnamed_358

Genes (91): IGF2R, SERPINI1, CISD2, SRP9, IFIT1B, HBQ1, GPX1, SLC4A1, HBG1, ACTB, VCF1, SAT1, BNIP3L, MIMS2, RBM38, RNF14, CTSH, FTH1, OAZ1, GABARAP, PSMF1, SEC62, FBXO9, OST4, HBB, BPGM, UBA52, UBB, SP100, AHSP, SLC25A39, RPS12, NDUFA13, FBXO7, LGALS3, HBG2, UCP2, GMPR, UBE2H, RPL3, TMSB4X, TSLIG3A, GLUL, DCUN1D1, DPM2, BLVRB, HBA1, EIF2AK1, GABARAPL2, PFDN5, NCOA4, FECH, MYL6, GYPC, GUK1, SAMD12, GSPT1, HBA2, GABRQ, YBX3, HBD, RPL21, TPT1, GREM1, PRRG3, PRDX2, UBE2B, DISC1, ALAS2, GYPB, SLC25A37, PTK2B, UBL5, HERC1, ATP7B, COL6A3, SELENBP1, GPR85, ATP5F1E, PPT2, EIF1AY, SERF2, SNX27, MT-CO1, BSG, FKBP8, REXO2, MARCHF8, ATP6V0C, HBM, GYPA
Column: RMB2-24-e12671-s001.xlsx-TableS3-Unnamed_360

Genes (78): EPB41, SNX27, SLC25A37, PBX4, CDC34, ATP7B, RPIA, GABARAPL2, CXXC4, GABRQ, UBB, TMSB4X, HBG1, SAMD12, SEC62, HBG2, PRRG3, FOXO3, VCF1, MT-CO3, SLC4A1, COL6A3, PPT2, NR0B2, RPL21, CTSH, EIF5, MT-ATP8, ANP32B, SP100, SRP9, PIGQ, HBA2, GTF2F2, MT-CO1, MT-ND1, AHSP, TRIM58, COG5, BPGM, TMEM200B, TBC1D23, ORC6, CHST2, MT-ATP6, MT-ND4L, MAP2K3, FAM20B, ACTB, C9orf78, ATP6V0C, IGF2R, GPR85, HBM, HBB, PTP4A2, GREM1, BNIP3L, MT-ND4, HBP1, MBOAT2, TESC, MT-ND5, TOP1, SPECC1, MT-CO2, HBD, DISC1, FBXO9, MT-ND3, TAAR6, GLRX5, TOB1, ATOSB, HBA1, MT-ND2, GYPB, OAZ1
Column: RMB2-24-e12671-s001.xlsx-TableS3-Unnamed_362

Genes (91): MARK3, FTH1, SARAF, CHP1, UBL5, FBXO9, BAG1, COA5, CR1L, PCM1, OAZ1, UBE2B, UBQLN1, SLC4A1, MYL6, MKRN1, BCL2L1, SEC14L1, GPX1, MT-CO1, MXI1, KXD1, EIF5, AP2B1, ALAS2, NCOA4, SNCA, FTL, ASNSD1, DCAF12, TALDO1, WBP2, ASDURF, RNF10, RIOK3, RPS12, TPT1, ADIPOR1, PSMD2, SESN3, SNRK, BPGM, BTF3, COPA, HBA2, MT-CO3, RPIA, UBB, FBXO7, SERF2, CCNDBP1, YBX3, C9orf78, ATP5F1E, SHLD1, FIS1, RPL21, SLC25A39, CSDE1, MARCHF8, GYPC, NDUFA2, HBM, HBB, STRAP, ELOB, EIF1, COX6B1, EPB41, HBG1, EIF1AY, USP15, BNIP3L, PRDX6, GYPB, HBD, SLC25A37, ATP6V0C, MIMS2, HBG2, NDUFA13, GSPT1, MAP2K3, RAD23A, CA1, TRIM58, POLL, AHSP, MBP, IFRD2, HBA1
Column: RMB2-24-e12671-s001.xlsx-TableS3-Unnamed_364

Genes (95): PSME1, GYPB, FKBP8, MYL4, BCL2L1, HBA1, SOD1, STOM, RAB2B, RIOK3, WBP2, MT-CO1, PCM1, FTL, MIMS2, VTI1B, RNF10, SNCA, USP15, CHPT1, PSMD2, YBX3, DCAF12, BSG, ARK2N, BLVRB, UBB, OST4, RWDD1, BNIP3L, SELENBP1, GYPC, HBQ1, MXI1, CISD2, EMC3, FTH1, MKRN1, TAL1, RPL41, HBM, MYL6, AHSP, RPS6, RPL18A, NDUFA2, NEDD4L, HBG2, WASF2, WDR83OS, HBA2, SELENOF, GABARAPL2, SLC4A1, POLR1D, UBL5, DYRK1A, UBE2H, MPP1, FECH, RPL21, SLC25A37, STRADB, EPG5, CMAS, PHOSPHO1, SLC25A39, ALAS2, SLC14A1, HBG1, CA1, EPB41, EIF1AY, H3-3A, HBD, GABARAP, C9orf78, UBA52, RPS15, LGALS3, OAZ1, VCF1, SMOX, COX6B1, CSDE1, MAP1LC3B, FIS1, SUMO1, TENT5C, SERF2, GUK1, SPG21, NTAN1, HBB, NDUFA1
Column: RMB2-24-e12671-s001.xlsx-TableS3-Unnamed_366

Genes (92): COX7C, SEC62, MIMS2, AHSP, RNF10, MYL4, HBA2, BNIP3L, EIF1AY, UQCR11, HBG1, TANK, NDUFA5, SLC25A37, HBB, PFDN5, FTL, ANXA7, MAP2K3, HBG2, HBM, BCL2L1, SH3BGRL3, RPS28, FBXO7, IFT20, IRF3, OPA1, CA1, TCP11L2, GNAS, RBX1, FTH1, MAP1LC3B, FKBP8, MXI1, SLC25A39, RPL21, TMBIM6, RPS14, PRDX2, SNCA, UHRF2, EPB41, RPS2, ATP6V1D, NAP1L4, RPS15A, SLC4A1, TPT1, SKP1, EIF1, UBE2V1, RPL7L1, RPS15, RPS12, ACTB, PAIP2, RPS27A, MT-CO1, YBX3, HEMGN, NDUFA1, ALAS2, RPS18, SLC14A1, RIOK3, TESC, SERF2, UROS, ATP5F1E, GRK6, MKRN1, BPGM, VTI1B, TLCD4, COX7B, HBA1, CCNDBP1, ALAD, SNX3, USP7, R3HDM4, TSR3, SNRNP27, UBA52, B2M, UBB, OAZ1, UBE2O, POLR1D, ATP5MG
Column: RMB2-24-e12671-s001.xlsx-TableS3-Unnamed_368

Paper: PMC12401139 (part 5 of 5)
